Paper: PMC5336296
Gene lists read by software from the paper's tables and supplementary files (Rummagene). Names were converted to human gene symbols, whatever the organism studied; row order is not kept.

Column: pone.0173278.s008.docx-0-Gene_name
Caption: 5 s, and 60°C for 30 s. The specific primer sequences are listed in **S1 Table**  Primer sequences for real time polymerase chain reaction.(DOCX)  Click here for additional data file
Genes (43): MAML2, LIF, SMAD4, SMAD3, DEFB1, PADI4, PECAM1, CNOT1, FZD7, SMO, PLAGL1, BMPR1A, SYCP3, BRCA1, OTX2, CHD1L, SOCS3, IGF2, NANOG, SOCS1, CTNNBL1, MSH2, DVL1, BMP7, BMP4, LIFR, CLDN6, BCL11A, SMAD5, PADI2, IGF2R, CCND1, SUZ12, NAP1L5, MLH1, PEG3, POU5F1, STAT3, PRDM14, HMGA1, PHLDA2, DKK3, DKK1

Column: pone.0173278.s002.xlsx-S2_Fig-Unnamed_1
Caption: and OTX2 (Fig 1D). The fold changes of the genes were also presented in **S2 Fig**  Profiling of up-regulated and down-regulated differently expressed genes between In Vitro Production embryo-derived Stem-Like Cells (IVP-eSLCs) and Somatic Cells (SCs).Among stem cell maintenance related genes, 39 genes were up-regulated (Red) and 12 genes were down-regulated (blue).(XLSX)  Click here for additional data file
Genes (39): BMPR1A, POU5F1, CNOT1, MED30, MTF2, PADI4, PRDM14, ASCL2, FOXO1, LEO1, NANOG, CLDN6, HES5, MECOM, ELF5, OTX2, PITX2, LIG4, MED21, CRIPTO, NPM1, TBX3, SMAD4, HDAC1, ESRRB, SPI1, LIF, RIF1, SALL4, FGFR3, POLR2A, CDC73, WNT7A, EPHA1, MED10, TFAP2C, FZD7, GATA2, PECAM1

Column: pone.0173278.s002.xlsx-S2_Fig-Unnamed_3
Genes (12): SMAD2, HMGA2, CDH2, ZNF358, NR2F1, JAG1, TCF7L2, FGFR1, POFUT3, STAT3, MED27, STAG2

Column: pone.0173278.s006.xlsx-S6_Fig-Unnamed_1
Caption: also identified (Fig 7C), and the fold changes of the genes were provided in **S6 Fig**  Tumor suppressor-related differently expressed genes in embryo-derived stem-like cells.Fold changes of 21 co-up-regulated (red) and 9 co-down-regulated (blue) genes are listed. All fold change was normalized by values of somatic cells.(XLSX)  Click here for additional data file
Genes (21): ATM, ARHGEF12, BMPR1A, FBXW7, NF2, CDH1, FLT3, WRN, BLM, STK11IP, MEN1, NPM1, IDH1, MLH1, SYK, MAP2K4, BRCA1, CHEK2, MSH2, SUZ12, SOCS1

Column: pone.0173278.s006.xlsx-S6_Fig-Unnamed_5
Genes (9): CDH11, TSC2, RB1, JAK2, NF1, TCF3, CYLD, VHL, EXT1

Column: pone.0173278.s005.xlsx-S5_Fig-Unnamed_1
Caption: in eSLCs (Fig 7A). The fold changes of the genes were also presented in **S5 Fig**  Oncogene-related differently expressed genes in embryo-derived stem-like cells.Fold changes of 7 co-up-regulated (red) and 23 co-down-regulated (blue) genes are listed. All fold change was normalized by values of somatic cells.(XLSX)  Click here for additional data file
Genes (7): CBLC, TLX1, HMGA1, CTNNB1, LCK, EGFR, MYCN

Column: pone.0173278.s005.xlsx-S5_Fig-Unnamed_5
Genes (22): CBLB, BCL6, SMAD3, NFKB2, PIK3CA, MITF, FGFR1, BCL2, DDIT3, MYC, BCL11A, ETV6, CCND1, HMGA2, DDB2, ETV4, MAML2, MAFB, GOLGA5, AKT1, ABL1, SMO
